Paper: PMC1459141
Source: Rummagene, which extracts columns of genes from supplementary tables. Genes are given as human symbols even where the study used another organism, and not in the table's order.

Column: 1471-2164-7-37.nxml--Genes_related_to_translation
Caption: can be regarded as specific RP genes. Their unique features are listed in table **3**  Features of specific RP genesRPLP0RPLP1, RPLP2RPL41RPSARPS6RPS18RPS26RPS27RPS29RPL5RPL14RPL28RPL36A
Genes (7): EIF3D, EIF3F, EIF3E, EEF1A1, EIF1, SERP1, EEF1G

Column: 1471-2164-7-37.nxml--RP_gene
Caption: can be regarded as specific RP genes. Their unique features are listed in table **3**  Features of specific RP genesRPLP0RPLP1, RPLP2RPL41RPSARPS6RPS18RPS26RPS27RPS29RPL5RPL14RPL28RPL36A
Genes (80): RPS6, RPS24, RPL26, RPS23, RPL35A, RPSA, RPL6, RPS29, UBA52, RPL18, RPL13, RPL28, RPL37A, RPL35, RPS28, RPL22, RPS11, RPL3, RPL39, RPS4X, RPL29, RPL11, RPS21, RPL9, RPL32, RPL36, RPL10, RPS27A, RPL10A, RPL30, RPS17, RPS3, RPS20, RPL19, RPL37, RPLP2, RPL13A, RPL17, RPL27A, RPL23A, RPL7, RPL5, RPL15, RPS26, RPL24, RPS19, RPL7A, RPS4Y1, RPS16, RPL38, RPL21, RPS15, RPL31, RPS7, RPS27, RPLP1, RPS14, RPL27, RPL34, RPS5, RPL36A, RPL14, RPS8, RPS18, RPL4, RPL41, RPLP0, RPL18A, RPS2, RPS15A, RPL23, RPL12, RPS10, RPS12, RPS3A, RPS25, RPS13, FAU, RPS9, RPL8

Column: 1471-2164-7-37.nxml--RP_genes
Caption: can be regarded as specific RP genes. Their unique features are listed in table **3**  Features of specific RP genesRPLP0RPLP1, RPLP2RPL41RPSARPS6RPS18RPS26RPS27RPS29RPL5RPL14RPL28RPL36A
Genes (12): RPLP0, RPL41, RPL36A, RPL5, RPL14, RPL28, RPS29, RPS27, RPS6, RPS18, RPS26, RPSA
